Paper: PMC5608638
Gene lists read by software from the paper's tables and supplementary files (Rummagene). Names were converted to human gene symbols, whatever the organism studied; row order is not kept.

Column: onc2017150x1.docx-2-Branch_Site_Sequences
Caption: Click here for additional data file
Genes (19): ANKRD13C, CASP9, CD44, DOCK7, EPB41L2, IL4R, KIF24, KRAS, MFF, MIMS1, MIOS, MZT2B, PTGES2, QTRT2, SOCS4, SOCS7, SS18, TOP6BL, VAPA
